Paper: PMC9811684
Source: Rummagene, which extracts columns of genes from supplementary tables. Genes are given as human symbols even where the study used another organism, and not in the table's order.

Column: mmc6.xlsx-TableS4-Unnamed_8
Caption: immunogenic neo-epitopes, as well as 6,084 non-immunogenic peptides tested experimentally (see STAR Methods and **Table S4**)  Table S4. List of immunogenic and non-immunogenic peptides used to train PRIME2.0, related to Figure 3
Genes (2266): A1BG, A2M, AADAT, AAGAB, AASS, ABCA10, ABCA12, ABCA13, ABCA2, ABCB1, ABCB10, ABCB4, ABCB5, ABCC1, ABCC4, ABCC8, ABCD1, ABCD2, ABHD17A, ABHD18, ABHD3, ABHD4, ABI2, ACACA, ACAD9, ACADS, ACAN, ACE, ACIN1, ACKR1, ACP1, ACP3, ACP6, ACSBG1, ACSM2A, ACSS2, ACSS3, ACTL7B, ACTN2, ACVR1B, ACVR2A, ADA, ADAD1, ADAM19, ADAM22, ADAM32, ADAMTS13, ADAMTS18, ADAMTS2, ADAMTS3, ADAMTS7, ADAMTS8, ADARB1, ADCY1, ADCY2, ADCY7, ADCY9, ADGRA3, ADGRB3, ADGRF4, ADGRG3, ADGRG4, ADGRL2, ADGRL3, ADGRV1, ADIPOR1, ADIPOR2, ADM2, ADNP2, ADRB2, ADRM1, AEBP1, AFDN, AFF3, AFP, AGFG2, AGMO, AGO2, AGO3, AGPS, AHDC1, AHNAK2, AIMP1, AJUBA, AKAP12, AKAP3, AKAP4, AKAP6, AKT1, ALDH18A1, ALDH2, ALG10, ALG14, ALG6, ALMS1, ALPP, ALS2CL, AMBRA1, AMOT, AMOTL1, AMPD2, ANAPC1, ANAPC2, ANAPC4, ANGEL2, ANGPTL6, ANK1, ANK2, ANKDD1A, ANKEF1, ANKFN1, ANKIB1, ANKK1, ANKMY1, ANKRA2, ANKRD12, ANKRD17, ANKRD27, ANKRD30A, ANKRD30B, ANKRD52, ANKRD6, ANKS3, ANO1, ANO3, ANO5, ANO7, ANO8, AOC2, AOX1, AP2B1, AP3B1, APBB1IP, APC, APEH, APEX2, APOB, APOBR, APPBP2, AQR, AREL1, ARFGEF2, ARHGAP11A, ARHGAP17, ARHGAP20, ARHGAP23, ARHGAP29, ARHGAP42, ARHGEF11, ARHGEF12, ARHGEF15, ARHGEF26, ARID2, ARL11, ARL4C, ARMC9, ARRDC2, ASAP1, ASB18, ASB4, ASCC2, ASNS, ASPHD2, ASPM, ASPRV1, ASS1, ASTN1, ATF7IP, ATG16L2, ATL1, ATOSA, ATP10A, ATP10B, ATP10D, ATP11B, ATP12A, ATP13A3, ATP13A5, ATP1A1, ATP1A3, ATP2A1, ATP2A2, ATP5MF-PTCD1, ATP6V0A4, ATP8A2, ATP8B1, ATP8B2, ATP8B3, ATP9B, ATR, ATXN1, AURKC, AVPR1A, AVPR2, AXIN2, AXL, B3GAT2, B4GALNT1, B4GALT2, BAAT, BARD1, BAZ2A, BBS12, BBS9, BCAN, BCL11A, BCOR, BCR, BCS1L, BEND3, BICD2, BICRA, BIRC2, BIRC6, BLVRB, BMP5, BMPER, BMS1, BOD1L1, BORCS8-MEF2B, BPGM, BPIFA2, BRAF, BRCA2, BRD1, BRD10, BRF1, BRWD1, BRWD3, BTNL8, C11orf24, C1D, C1S, C2orf42, C3AR1, C5, C6orf118, C6orf89, CABP2, CACNA1I, CACNA2D4, CADM4, CADPS2, CALCR, CALN1, CAMK2A, CAMKK2, CAMTA2, CAND1, CAND2, CAP2, CAPG, CAPN10, CAPN7, CARD16, CARD6, CARS1, CASD1, CASQ1, CASTOR1, CATSPERE, CATSPERG, CBLC, CBX4, CBY2, CC2D1A, CC2D2A, CCAR2, CCDC116, CCDC136, CCDC144A, CCDC150, CCDC154, CCDC175, CCDC178, CCDC33, CCDC39, CCDC66, CCDC71, CCDC74A, CCDC8, CCDC80, CCN1, CCNB3, CCNDBP1, CCNF, CCNY, CCP110, CCSER1, CCSER2, CD109, CD1A, CD1C, CD22, CD300E, CD93, CDC20, CDC25A, CDC27, CDC73, CDCA5, CDCP1, CDH10, CDH13, CDH17, CDH18, CDH22, CDH3, CDH5, CDH8, CDK13, CDK14, CDK19, CDK4, CDK5, CDKL5, CDKN2A, CDX1, CEACAM8, CELF1, CELSR2, CELSR3, CENPA, CENPC, CENPF, CENPI, CEP135, CEP152, CEP68, CERS4, CES1, CFAP20, CFAP20DC, CFAP251, CFAP43, CFAP46, CFAP47, CFAP70, CFAP91, CFB, CFH, CFL2, CFTR, CHAD, CHD3, CHL1, CHM, CHRM3, CHRNA1, CHRNB4, CHST13, CHST8, CHSY3, CHTF18, CIAO3, CIC, CIITA, CIMIP4, CIT, CKAP5, CKM, CLCA2, CLCN4, CLCN5, CLCN7, CLEC1B, CLEC2B, CLINT1, CLP1, CLSTN3, CLTC, CLTCL1, CMIP, CMTM8, CMYA5, CNDP1, CNNM2, CNOT1, CNOT2, CNOT9, CNTN3, CNTN4, CNTN5, CNTNAP2, CNTNAP3, CNTNAP3B, CNTNAP4, CNTRL, COA6, COASY, COIL, COL11A2, COL12A1, COL16A1, COL18A1, COL1A1, COL22A1, COL2A1, COL3A1, COL4A2, COL4A3, COL4A5, COL4A6, COL5A2, COL5A3, COL6A1, COL6A6, COL7A1, COL9A1, COLGALT2, COPA, COPB1, COPB2, COPG2, COPS4, COQ3, COQ8A, COX7A2, CPE, CPED1, CPLANE1, CPNE1, CPNE2, CPNE8, CPT1A, CPT1B, CPT1C, CPXM2, CRACD, CRACDL, CRAT, CREB3L1, CRELD1, CRISPLD1, CRKL, CRTC1, CRTC2, CRY1, CRYBA1, CRYBG2, CSE1L, CSF3R, CSMD1, CSMD2, CSNK1A1, CSNK1E, CSNK1G2, CSNK2A3, CSPG4, CSPG5, CSPP1, CTAGE15, CTBP1, CTC1, CTNNB1, CTTNBP2, CUBN, CUL1, CUL2, CUL3, CUL7, CUL9, CX3CL1, CXCR4, CXXC1, CYB5R5, CYFIP1, CYLC1, CYLD, CYP20A1, CYP27A1, CYRIA, CYTIP, CYTL1, DALRD3, DAOA, DBNDD1, DCAF1, DCAF12L1, DCAF12L2, DCAF4L2, DCAF7, DCAF8L1, DCAKD, DCDC2, DCHS1, DCLK2, DCLRE1A, DCTN3, DCUN1D4, DDAH2, DDHD1, DDO, DDX19B, DDX21, DDX39B, DDX3X, DEFB113, DENND3, DENND4A, DENND5B, DGKH, DGKI, DHX29, DHX33, DHX36, DHX40, DHX58, DIP2A, DISC1, DKK4, DLG1, DLGAP1, DMBX1, DMD, DNAAF2, DNAH1, DNAH10, DNAH14, DNAH17, DNAH2, DNAH7, DNAH8, DNAI7, DNAJC10, DNAJC11, DNAJC3, DNAJC6, DNASE1L1, DND1, DNER, DNMBP, DNMT3A, DOCK10, DOCK11, DOCK2, DOCK3, DOCK5, DOCK9, DOK1, DOLPP1, DONSON, DOP1B, DPAGT1, DPCD, DPF1, DPP10, DPP4, DPY19L2, DROSHA, DRP2, DSCAM, DSCAML1, DSE, DST, DTX4, DTYMK, DUOX2, DUSP1, DUSP10, DUSP4, DVL2, DVL3, DYM, DYNC1I1, DYNC1I2, DYNC1LI2, DYNC2H1, DYSF, EBF4, EBI3, ECI1, EDA, EDEM1, EDEM2, EDN3, EDNRB, EEA1, EFCAB6, EGFLAM, EGFR, EHBP1, EHHADH, EID3, EIF2AK3, EIF3A, EIF3CL, EIF4H, EIF5A, ELAPOR1, ELAVL4, ELF2, ELF3, ELMO3, ELOA2, ELP2, EML6, ENKUR, ENPEP, ENTPD4, ENTPD7, ENTREP1, EP300, EP400, EPB41, EPB41L4A, EPB41L4B, EPB41L5, EPC2, EPHA7, EPHB2, EPHB3, EPOR, EPRS1, EPS8, ERBIN, ERCC3, ERICH3, ERICH5, ESCO1, ESF1, ESRRB, ESYT1, ESYT3, ETAA1, ETF1, EVL, EXO1, EXOSC10, EXTL1, F13A1, F2R, F5, FA2H, FAAH, FAF1, FAM131C, FAM162A, FAM171A1, FAM199X, FAM20C, FAM227B, FAM234B, FAM3C, FAM50B, FAN1, FANCA, FANCB, FANCM, FAP, FASN, FASTKD1, FASTKD2, FASTKD3, FASTKD4, FAT1, FAT2, FAT3, FAT4, FBLN1, FBLN2, FBN2, FBRSL1, FBXL13, FBXL18, FBXL7, FBXL8, FBXO10, FBXO22, FBXO30, FBXO32, FBXO39, FBXO4, FBXO43, FBXO5, FBXW12, FBXW7, FBXW8, FCGBP, FCHO2, FCRL1, FCRL6, FDX2, FER, FERMT1, FETUB, FFAR1, FGD5, FGD6, FGF7, FGFR1OP2, FGFR2, FGFR4, FGGY, FHIP1B, FHIP2B, FIBP, FIGN, FKBP10, FKBP5, FKBP9, FKRP, FLG, FLNA, FLOT2, FLRT2, FLT1, FLT4, FMNL3, FMO3, FNDC3B, FNIP1, FOXC1, FOXC2, FOXD4, FOXD4L4, FOXD4L5, FOXP2, FPR1, FPR2, FRAS1, FREM2, FREM3, FRG1, FRMD4B, FRMPD4, FRYL, FRZB, FSCB, FSD1, FSIP2, FST, FTCD, FUBP3, FUCA1, FUCA2, FUT9, FYB1, FYN, FZD3, FZD9, G6PD, GAB2, GABRR2, GAK, GALNT3, GALNTL6, GANAB, GAPT, GAPVD1, GAS6, GAS7, GBP6, GCN1, GCNT1, GCSAML, GDAP1, GDF9, GEMIN8, GFAP, GGA2, GHITM, GIGYF1, GIMAP8, GJB4, GLB1L, GLDN, GLIPR1, GLRX2, GLUL, GMNC, GMPPA, GNAI2, GOLGA2, GOLGA3, GOLGA4, GOLGA8A, GON4L, GOSR1, GP6, GPAT2, GPBP1, GPBP1L1, GPC4, GPC5, GPLD1, GPM6A, GPR174, GPR176, GPR179, GPR37L1, GPR63, GPR87, GPRASP1, GPRIN1, GRAMD1A, GRB10, GREB1L, GRIA2, GRID2IP, GRIK1, GRIK2, GRIN2B, GRIN2D, GRIN3B, GRM3, GRM5, GRM8, GRPR, GSG1, GSTA4, GSTO1, GSX1, GTF2H4, GTF3C2, GUF1, GYS1, H1-3, H2AC4, H2BC12, H3C1, HAGH, HAPSTR1, HAUS3, HAVCR1, HBS1L, HCAR1, HCK, HDAC4, HEATR6, HECTD1, HECTD3, HECTD4, HECW1, HEG1, HELB, HELLS, HELZ, HELZ2, HENMT1, HERC1, HERC2, HERC4, HERC5, HERC6, HES4, HES6, HEYL, HFE, HGF, HHAT, HHIPL1, HHIPL2, HHLA2, HINFP, HIVEP1, HLA-C, HLA-DQA1, HLA-DQB2, HLA-DRB1, HLCS, HMCN1, HMGB3, HMGCLL1, HMGN2, HNRNPL, HOXA2, HOXA4, HOXB1, HOXC5, HPN, HS6ST1, HSD17B14, HSD17B7, HSDL1, HSDL2, HSP90AA1, HSPA1A, HTR3B, HTT, HUWE1, IBTK, ICAM1, ICAM3, ICE1, IDH2, IDNK, IFI44L, IFI6, IFRD1, IFT122, IFT38, IGBP1, IGSF1, IGSF10, IGSF21, IGSF22, IGSF5, IL12RB1, IL13RA2, IL17A, IL22RA1, IL2RB, IL36R, IMPG2, INF2, ING3, INPP4A, INPP5B, INSC, INTS1, INTS11, INTS8, INVS, IPO7, IPO8, IPO9, IQSEC1, IRF2BPL, IRF5, IRS2, IRX4, ITGA1, ITGA11, ITGA5, ITGA9, ITGAL, ITGAV, ITIH6, ITPR1, ITPR2, ITPR3, IZUMO4, JADE2, JAK1, JAK2, JHY, JMJD7-PLA2G4B, JPH1, JPH3, KANK2, KANSL1L, KATNA1, KATNAL1, KATNIP, KBTBD6, KCNA6, KCNC3, KCND2, KCNH1, KCNH2, KCNH5, KCNH7, KCNIP4, KCNJ2, KCNK5, KCNMB3, KCNN1, KCNQ3, KCNS3, KCNT2, KCNU1, KCTD3, KCTD7, KDM3A, KDM3B, KDM4B, KDM5A, KDM6B, KEL, KIAA0319, KIAA0513, KIAA1549, KIAA2013, KIF13B, KIF1C, KIF20B, KIF21B, KIF23, KIF24, KIF26B, KIF2B, KIF2C, KIF3B, KIF3C, KIF5B, KIF5C, KIN, KIR2DS4, KIR3DL1, KIT, KLF13, KLF5, KLHDC7A, KLHL1, KLHL13, KLHL17, KLHL25, KLHL26, KLHL7, KLK8, KLK9, KLRG2, KMT2A, KMT2C, KMT5B, KRIT1, KRT4, KRTAP10-8, KRTAP20-2, KSR2, KTI12, KYNU, L1CAM, LAMA1, LAMA2, LAMA3, LAMA4, LAMA5, LARGE1, LARS1, LCK, LCLAT1, LDAH, LDHD, LEMD2, LGALS9, LGALSL, LGI2, LGI4, LGSN, LIAT1, LIFR, LILRA6, LINGO3, LIPE, LIPH, LIPT2, LMLN, LMTK2, LMX1B, LNP1, LOC102724428, LONRF2, LPAR3, LPXN, LRBA, LRCOL1, LRFN5, LRP1, LRP2, LRP4, LRPPRC, LRR1, LRRC28, LRRC3B, LRRC41, LRRC4C, LRRC59, LRRC7, LRRN4, LSAMP, LSM7, LTBP1, LTBP2, LTBP4, LTBR, LUC7L, LUM, LYST, MACF1, MACO1, MAGEA10, MAGEA3, MAGEB3, MAGEB4, MAGEC3, MAL2, MAN2C1, MANEA, MAP1B, MAP2K3, MAP3K15, MAP3K20, MAP3K21, MAP3K4, MAP3K7, MAPK3, MAPT, MARK1, MARK2, MARK3, MARK4, MAS1L, MAST1, MAST4, MATN2, MBD4, MCCC1, MCL1, MCM2, MCM3AP, MCM5, MCM6, MCM9, MCMBP, MDGA2, ME1, MECOM, MECP2, MED12L, MED13L, MED14, MED15, MED24, MED25, MEF2D, MEFV, MEGF6, MEIS1, MEIS2, MEOX2, MEP1B, MET, MFN1, MFSD8, MGA, MIA2, MICAL1, MICAL3, MICALL2, MKI67, MKLN1, MKNK1, MKNK2, MLC1, MLH1, MLST8, MMP1, MMRN1, MOGAT2, MPHOSPH9, MPP4, MRAS, MRGPRE, MRM1, MROH2B, MROH5, MROH9, MRPL12, MRPL19, MRPL38, MRPS28, MS4A6E, MSH2, MSMO1, MTDH, MTFR2, MTHFD1L, MTMR1, MTMR11, MTMR14, MTOR, MTPAP, MTREX, MTSS1, MTUS1, MTUS2, MUC12, MUC16, MUC17, MUC3A, MUC4, MUC5B, MUC6, MXD1, MXRA5, MYADM, MYBPC2, MYH3, MYH7, MYH8, MYL6B, MYLK, MYO19, MYO1F, MYO3A, MYO6, MYO9A, MYO9B, MYOC, MYOCD, MYOF, MZF1, NAA25, NAAA, NAALADL2, NAB2, NACA, NACA2, NALCN, NARS1, NAV2, NAV3, NBAS, NBEA, NBEAL2, NBPF1, NBPF11, NBPF15, NBPF19, NBPF26, NCALD, NCAPD3, NCAPG, NCAPG2, NCAPH, NCKAP1L, NCOA4, NCOA6, NCOR1, NCOR2, NDRG2, NDUFA10, NDUFAF4, NEB, NECTIN3, NEFL, NEK10, NEK11, NEK9, NETO1, NEU2, NF1, NFATC2IP, NFATC4, NFIB, NFKBIL1, NGF, NIBAN1, NIN, NIPAL2, NIPBL, NKD2, NLGN1, NLGN4X, NLRC4, NLRP1, NLRP12, NLRP4, NMD3, NMI, NOBOX, NOC3L, NOD2, NOL11, NOL4, NOP56, NOS3, NOTCH1, NOTCH2, NOX4, NPAP1, NPFFR2, NPIPB4, NPR1, NR3C2, NRAS, NRDE2, NRXN3, NSD3, NSMAF, NSUN3, NT5C, NUCLEOLIN, NUF2, NUMA1, NUP155, NUP205, NUP210, NUP58, NUP93, NUPR2, NVL, OAS1, OBSCN, OBSL1, OC90, ODAD1, ODAM, ODF4, OGFR, OLFML2B, ONECUT3, OPA1, OPTN, OR10G7, OR10W1, OR10Z1, OR11G2, OR13G1, OR1C1, OR1D2, OR1E1, OR2A14, OR2A2, OR2A5, OR2AK2, OR2C3, OR2G2, OR2L13, OR2L8, OR2M5, OR2T1, OR2T2, OR2T29, OR2T3, OR2T5, OR4A16, OR4A5, OR4C11, OR4C46, OR4D9, OR4E1, OR4K2, OR4K3, OR4N5, OR4P4, OR4S2, OR51A7, OR51B6, OR51I2, OR52A1, OR52A5, OR52L1, OR56A5, OR5D18, OR5H1, OR5H14, OR5L1, OR6C2, OR6C68, OR6C76, OR6N1, OR6Q1, OR8A1, OR8B3, OR8B4, OR8B8, OR8D4, OR8G3, OSBPL11, OSCAR, OSER1, OSGEP, OSGIN1, OTULINL, OVGP1, OXNAD1, OXSM, P2RX5, P2RY2, P3H1, P3H2, PABIR3, PABPC1, PADI2, PAFAH2, PALM, PAN2, PANX2, PAOX, PAPPA, PAPSS2, PARG, PARL, PARN, PARP10, PARP14, PARP8, PATJ, PATL1, PAXIP1, PBRM1, PCARE, PCDH1, PCDH20, PCDH7, PCDHA13, PCDHB10, PCDHB11, PCDHB16, PCDHB5, PCDHB6, PCDHGA10, PCDHGA11, PCDHGA12, PCDHGA4, PCDHGB2, PCDHGB4, PCGF5, PCID2, PCLO, PCM1, PDCD6IP, PDCL3, PDE10A, PDE1B, PDE1C, PDE3B, PDE4A, PDE4D, PDE6B, PDE7B, PDGFD, PDGFRL, PDIA4, PDIA6, PDPN, PDPR, PDS5A, PDXDC1, PEF1, PEPD, PER1, PFAS, PGAP2, PGF, PGM3, PGM5, PGR, PHEX, PHF1, PHF11, PHLPP2, PHYH, PI4KB, PIBF1, PIGB, PIGK, PIGN, PIGU, PIK3C2G, PIK3CA, PIK3CB, PIK3CD, PIK3R2, PIK3R4, PINK1, PISD, PKHD1, PLA2G4E, PLAAT4, PLBD2, PLCB1, PLCB4, PLCD4, PLCE1, PLCL1, PLCXD3, PLEKHA6, PLEKHA7, PLEKHG2, PLEKHM2, PLK3, PLK4, PLPP4, PLPP7, PLS1, PLSCR1, PLTP, PLXDC1, PLXNA2, PLXNA3, PLXNB2, PLXNB3, PLXND1, PMEPA1, PMFBP1, PMPCA, PMS2, PNPLA6, PNPLA7, POC1A, POFUT2, POLA1, POLA2, POLE, POLH, POLQ, POLR2A, POLR2J, POLR2M, POLR3E, POPDC2, POTEF, POTEG, POTEM, PPARGC1A, PPAT, PPFIA4, PPFIBP1, PPIP5K1, PPP1CA, PPP1R1B, PPP1R26, PPP1R3B, PPP1R3F, PPP1R9A, PPP3CB, PPP4R4, PPP6R2, PPRC1, PRAMEF1, PRAMEF11, PRAMEF12, PRAMEF18, PRAMEF25, PRB2, PRDM14, PRDM5, PRDX3, PRELID3A, PRELP, PREX2, PRICKLE2, PRKACA, PRKACG, PRKCB, PRKCG, PRKCH, PRKG1, PRL, PROSER2, PRPF39, PRR16, PRR23A, PRR32, PRR5L, PRR7, PRRC2A, PRRC2B, PRRC2C, PRSS1, PRSS12, PRSS2, PRSS3, PRSS58, PRTG, PRXL2B, PSD4, PSG8, PSMB7, PSMD13, PSMD2, PSMF1, PSMG2, PTCHD1, PTCHD3, PTK2B, PTPN23, PTPN6, PTPRB, PTPRC, PTPRD, PTPRN2, PTPRO, PTX4, PWP1, PWWP2A, PWWP2B, PXDN, PXMP4, PXN, PYROXD2, PZP, QRICH1, QRICH2, QSER1, QSOX2, R3HDM4, RAB3D, RAB40AL, RAB40B, RAB41, RAB6C, RAC1, RAC2, RAF1, RAI2, RALA, RALGAPB, RANBP9, RAPGEF2, RAPGEF5, RASA2, RASGRP1, RAX, RBBP6, RBBP8, RBFOX1, RBFOX2, RBM15B, RBM19, RBM4, RBM47, RBPJL, RBPMS2, RELN, RELT, RETN, RETSAT, RFFL, RFT1, RFTN1, RFX1, RFX6, RGPD1, RGPD3, RGS1, RGS18, RHCG, RHOBTB2, RHOC, RHOT2, RHOU, RIMBP3, RIMS1, RIN1, RIN2, RIN3, RIPOR2, RIT2, RNASEH1, RNF11, RNF168, RNF169, RNF180, RNF181, RNF213, RNF216, RNF224, RNF43, RNH1, RNPEP, ROBO2, ROBO3, ROS1, RP1, RP1L1, RPAP1, RPF1, RPGR, RPL19, RPL38, RPS6KC1, RPSA, RPTOR, RRP1B, RSAD1, RSPO1, RTCB, RTF2, RTL1, RTL3, RTN3, RTN4, RTP5, RTTN, RUBCN, RUBCNL, RUSC2, RXFP2, RYR1, RYR2, RYR3, SAC3D1, SACK1B, SACS, SAFB, SALL1, SAMD3, SAMD7, SAMSN1, SARAF, SARDH, SARM1, SATB2, SBF1, SCAF8, SCG2, SCGN, SCN10A, SCN1A, SCN2A, SCN5A, SCN8A, SCRIB, SCYL1, SCYL3, SDAD1, SDC2, SDCCAG8, SDHA, SDR16C5, SEC14L5, SEC23A, SEC23IP, SEC24C, SEC31B, SEC61A1, SEC63, SEL1L3, SELPLG, SEMA3G, SEMA4B, SEMA4D, SEMA5A, SEMA6D, SENP6, SENP7, SERINC2, SERPINA12, SERPINB11, SERPINE1, SERPINE2, SETBP1, SETD1A, SETDB1, SEZ6L2, SF3A1, SF3A3, SF3B1, SGIP1, SGO1, SGSM1, SGSM2, SH2D2A, SH3GLB1, SH3RF2, SH3TC1, SHC3, SHKBP1, SHROOM4, SI, SIPA1L1, SIPA1L3, SIRPA, SIVA1, SKIC3, SLAMF8, SLAMF9, SLC12A1, SLC13A3, SLC15A2, SLC16A10, SLC16A12, SLC16A14, SLC16A2, SLC16A7, SLC20A2, SLC22A15, SLC23A2, SLC25A48, SLC26A9, SLC27A5, SLC29A3, SLC2A1, SLC2A10, SLC2A13, SLC2A5, SLC30A8, SLC35A5, SLC35B3, SLC35D1, SLC35G5, SLC38A1, SLC40A1, SLC44A4, SLC44A5, SLC46A1, SLC49A3, SLC49A4, SLC4A10, SLC4A2, SLC4A5, SLC4A9, SLC5A11, SLC5A5, SLC5A7, SLC60A1, SLC66A2, SLC6A2, SLC6A4, SLC7A4, SLC8A1, SLC8A2, SLC8A3, SLC8B1, SLCO4C1, SLCO6A1, SLF1, SLF2, SLFN11, SLFN13, SLFNL1, SLITRK3, SLITRK6, SLK, SMARCA4, SMARCAD1, SMARCD3, SMC4, SMC5, SMG1, SMIM10L1, SMO, SMPD4, SMUG1, SNAI1, SNAP47, SNAP91, SNAPC4, SND1, SNRNP200, SNTB1, SNX14, SNX2, SNX24, SNX7, SOFU1, SOHLH2, SOX9, SPACA3, SPAM1, SPATA16, SPATA2, SPATA2L, SPATA31H1, SPATS2L, SPEG, SPHK2, SPIDR, SPINK5, SPINT1, SPIRE2, SPNS3, SPOP, SPP1, SPPL2B, SPPL2C, SPRR2G, SPRY4, SPRYD3, SPSB1, SPTA1, SPTAN1, SPTLC3, SRCIN1, SRD5A2, SRD5A3, SRP14, SRRM1, SSPN, SSRP1, SSTR4, SSTR5, ST8SIA4, STARD5, STAT6, STC1, STIM1, STK38L, STK39, STK4, STOM, STRA6, STRAP, STRIP1, STX5, STXBP1, SULT1C4, SULT1E1, SURF1, SVOPL, SYN1, SYNE1, SYNJ2, SYPL2, SYT15, SYT6, SYTL4, SYTL5, SZT2, TAAR2, TAB2, TACR3, TAF1, TAF1L, TAF2, TAFA5, TAOK2, TAP2, TARBP1, TARS1, TARS2, TAS2R14, TAS2R43, TAS2R46, TAS2R9, TBC1D10C, TBC1D14, TBC1D3, TBC1D32, TBC1D4, TBC1D8B, TBC1D9B, TBCEL, TBCK, TBL1XR1, TBX10, TBX15, TBX18, TBX22, TBX3, TBX4, TBX5, TCEA3, TCERG1L, TCIRG1, TCOF1, TDRD1, TDRD10, TDRD7, TEAD2, TENM1, TENM2, TENM3, TEP1, TET2, TET3, TEX2, TEX264, TFDP1, TFRC, TGFB1I1, TGIF1, TGM1, THAP12, THEMIS, THNSL2, THOC2, THOC6, THRB, TIAM1, TICRR, TKFC, TLE1, TLE4, TLR3, TLR8, TM9SF2, TMA16, TMC5, TMED9, TMEM126A, TMEM127, TMEM131L, TMEM221, TMEM237, TMEM260, TMEM37, TMEM51, TMEM52, TMEM63A, TMEM68, TMEM8B, TMPRSS15, TMTC1, TMUB2, TNC, TNFAIP1, TNFAIP2, TNFSF14, TNFSF8, TNFSF9, TNIP2, TNK2, TNPO2, TNR, TNRC18, TNRC6C, TNS1, TNS3, TOP2A, TOPBP1, TOX2, TP53, TP53BP1, TP63, TP73, TPD52L2, TPM1, TPM3, TPMT, TPPP2, TPR, TPRG1L, TPRKB, TPSD1, TPST1, TRAPPC8, TREML2, TRHDE, TRIB3, TRIM25, TRIM26, TRIM27, TRIM37, TRIM49B, TRIM58, TRIML1, TRIO, TRIP12, TRMT1L, TRPC4, TRPC6, TRPM2, TRPM4, TRPM8, TRPV3, TSC2, TSGA13, TSHR, TSHZ3, TSNARE1, TSPYL2, TSSK2, TTBK2, TTC13, TTC16, TTC24, TTC29, TTC3, TTC5, TTC7A, TTC9C, TTK, TTLL12, TTLL5, TTN, TUBB8, TUBE1, TUT4, TXNDC16, UAP1, UBA3, UBA6, UBASH3B, UBE2D1, UBE3A, UBE4A, UBQLN3, UBQLNL, UBR1, UBR4, UEVLD, UGT2B17, UMOD, UMODL1, UNC13A, UNC45A, UNC5A, UNC79, UNC93B1, UNKL, UPF1, UPF2, UPK3BL1, UQCRB, USB1, USH2A, USP16, USP29, USP31, USP42, USP47, USP7, USP8, USP9X, UTY, UXS1, VAC14, VARS2, VASN, VCAN, VCF2, VCL, VCP, VDR, VIRMA, VPREB3, VPS13A, VPS16, VPS35L, VPS50, VPS72, VSTM2L, VSTM4, VWA3A, VWA5B2, VWCE, WAPL, WARS2, WASF3, WDFY3, WDFY4, WDPCP, WDR1, WDR19, WDR33, WDR59, WDR6, WDR72, WDR90, WHAMM, WNK3, WSCD2, WWC2, WWP1, WWP2, WWTR1, XIRP2, XKR5, XKR8, XPC, XPO1, XRCC1, XRCC3, XRN1, XRN2, XYLT1, YARS1, YRDC, ZAN, ZBED4, ZBED8L, ZBTB2, ZBTB22, ZBTB33, ZBTB37, ZBTB49, ZBTB7B, ZBTB9, ZC3H3, ZC3HAV1L, ZC4H2, ZDBF2, ZDHHC19, ZDHHC7, ZEB1, ZFHX2, ZFHX3, ZFHX4, ZFP30, ZFP36L2, ZFPM2, ZFY, ZFYVE19, ZFYVE26, ZFYVE9, ZHX2, ZIC2, ZIK1, ZIM2, ZIM3, ZMIZ1, ZMIZ2, ZMPSTE24, ZMYM3, ZMYND8, ZNF106, ZNF112, ZNF134, ZNF136, ZNF155, ZNF165, ZNF169, ZNF18, ZNF180, ZNF182, ZNF189, ZNF195, ZNF205, ZNF207, ZNF211, ZNF233, ZNF234, ZNF235, ZNF236, ZNF251, ZNF263, ZNF266, ZNF274, ZNF277, ZNF280C, ZNF281, ZNF284, ZNF318, ZNF320, ZNF324, ZNF35, ZNF366, ZNF41, ZNF433, ZNF45, ZNF451, ZNF48, ZNF500, ZNF512B, ZNF518A, ZNF527, ZNF536, ZNF540, ZNF546, ZNF550, ZNF558, ZNF559, ZNF564, ZNF567, ZNF569, ZNF573, ZNF574, ZNF586, ZNF606, ZNF607, ZNF628, ZNF644, ZNF667, ZNF675, ZNF676, ZNF69, ZNF699, ZNF7, ZNF709, ZNF71, ZNF717, ZNF721, ZNF724, ZNF732, ZNF736, ZNF74, ZNF764, ZNF780B, ZNF786, ZNF79, ZNF791, ZNF804A, ZNF823, ZNF852, ZNF865, ZPBP, ZSCAN32, ZSCAN5B, ZSWIM4, ZZEF1
